Paper: PMC8571042
Gene lists read by software from the paper's tables and supplementary files (Rummagene). Names were converted to human gene symbols, whatever the organism studied; row order is not kept.

Column: v1.xml--Antigen
Genes (5): SATB2, PPP1R1A, SYN1, MAP2, PPP1CA
